Source: Rummagene, which extracts columns of genes from supplementary tables. Genes are given as human symbols even where the study used another organism, and not in the table's order.

Genes (16): ATP8B4, CXCR2, FCGR3B, FRMD7, HOXA9, HTR7, KCNA1, LILRA1, LILRA2, MRO, NEFL, P2RY12, PTGFR, SLCO2B1, SLITRK3, VENTX
Column: fonc-12-986885.nxml--id
Caption: the univariate Cox regression analysis and firstly performed to identify the prognosis-related genes ( **Table 1**)  Genes meeting the criteria of univariate Cox regressionLILRA2PTGFRCXCR2FRMD7NEFLHTR7VENTXSLITRK3P2RY12ATP8B4SLCO2B1FCGR3BLILRA1MROKCNA1HOXA9

Paper: PMC9458878
